Paper: PMC8338889 (part 2 of 4)
Source: Rummagene, which extracts columns of genes from supplementary tables. Genes are given as human symbols even where the study used another organism, and not in the table's order.

Column: can-21-0791_supplementary_table_11_suppst11.xlsx-Supp_Table_11-LeftEnsemblID
Caption: Click here for additional data file
Genes (2411): A4GALT, AAMDC, ABCA13, ABCA2, ABCB6, ABCB7, ABCB9, ABCC1, ABL1, ABL2, ABR, ACACA, ACACB, ACBD6, ACER3, ACIN1, ACLY, ACOT7, ACOT8, ACP6, ACSL3, ACSS1, ACSS2, ACTMAP, ACTN4, ACVR1B, ADAM22, ADAM9, ADAMTS19, ADAMTS20, ADAP1, ADGRF3, ADGRG5, ADGRG6, ADGRL3, ADGRV1, ADNP, ADORA2B, AEBP2, AFAP1, AFAP1L2, AFF1, AFF4, AFG2B, AFG3L2, AFMID, AGAP1, AGAP2, AGAP3, AGBL4, AGFG1, AGMO, AGO2, AGPAT3, AGPAT5, AGPS, AHCYL1, AIFM2, AIMP1, AKAP1, AKAP13, AKT3, ALDOA, ALG6, ALG9, AMBRA1, AMER1, AMOTL1, ANAPC1, ANAPC4, ANKHD1, ANKRD11, ANKRD12, ANKRD13A, ANKRD13C, ANKRD26, ANKRD27, ANKRD28, ANKRD40, ANKRD46, ANKS1A, ANO6, ANO8, ANP32A, ANP32E, ANTXR2, ANXA11, ANXA3, AP1G1, AP2A1, AP3D1, AP4S1, APBA1, APBA2, APOLD1, APP, APTX, ARB2A, ARFGEF1, ARFGEF2, ARHGAP10, ARHGAP21, ARHGAP23, ARHGAP26, ARHGAP29, ARHGAP32, ARHGAP35, ARHGAP4, ARHGAP42, ARHGAP5, ARHGEF10, ARHGEF10L, ARHGEF12, ARHGEF2, ARHGEF3, ARHGEF7, ARID1A, ARID1B, ARID2, ARID3A, ARID4A, ARID4B, ARID5B, ARIH2, ARK2N, ARL13B, ARL15, ARL8B, ARMC6, ARMC7, ARMC9, ARMH3, ARPC1A, ARPC1B, ARPC4, ARPP19, ARRB1, ASAP1, ASCC1, ASH1L, ASPH, ASPSCR1, ASXL2, ATAD2, ATAD2B, ATAD5, ATE1, ATF1, ATF3, ATF6B, ATF7, ATF7IP, ATG13, ATG16L1, ATG7, ATM, ATOX1, ATP11A, ATP13A3, ATP1A1, ATP2A2, ATP2B2, ATP2C1, ATP5F1B, ATP5MF, ATP6V0D1, ATP6V1C1, ATP6V1E1, ATR, ATRN, ATRX, ATXN10, ATXN1L, ATXN2, ATXN3, ATXN7L3, AUP1, AURKA, AXL, AZIN1, B4GALNT1, B4GALT1, B4GALT5, B9D1, BABAM2, BACH1, BACH2, BAG6, BAHD1, BAIAP2, BAIAP2L1, BANP, BAZ2A, BBX, BCAP31, BCAR3, BCAS3, BCAS4, BCAT1, BCAT2, BCL2, BCL2L13, BCL7A, BCR, BDNF, BEST3, BHLHE40, BICD1, BICDL1, BICRA, BIRC6, BLTP2, BLVRA, BMI1, BMPR2, BOLA2, BOP1, BORCS5, BPTF, BRCA2, BRD1, BRD4, BRD8, BRI3, BRWD1, BRWD3, BTBD10, BTBD7, BUD23, C11orf24, C11orf58, C12orf56, C17orf113, C1orf159, C1orf52, C21orf58, C22orf39, C2CD2, C2CD3, C2orf69, C2orf92, C3, C5orf24, CA5A, CAB39, CABIN1, CABLES2, CACHD1, CACNA2D3, CAD, CAMK1D, CAMK2G, CAMKK2, CAMKMT, CAMSAP1, CAMSAP2, CAND1, CAPN1, CAPN15, CAPRIN2, CAPS2, CAPZA2, CAPZB, CARHSP1, CARM1, CASP9, CBL, CBLC, CBX5, CCAR2, CCDC12, CCDC149, CCDC171, CCDC57, CCDC6, CCDC88A, CCDC88C, CCDC91, CCDC97, CCNA2, CCND3, CCNE2, CCNK, CCNL2, CCNT1, CCPG1, CCS, CCSER1, CCT2, CCT6A, CCZ1, CD151, CD22, CD44, CD47, CD63, CD68, CD82, CD9, CD99, CDC123, CDC20, CDC37, CDC37L1, CDC42, CDC42SE2, CDC5L, CDCA5, CDCA7L, CDCA8, CDH13, CDH3, CDK11A, CDK14, CDK15, CDK17, CDK2AP1, CDK5RAP2, CDK7, CDK8, CDKAL1, CDKN2A, CELF1, CELF2, CENPM, CENPT, CENPU, CENPX, CEP112, CEP128, CEP135, CEP170B, CEP250, CEP290, CEP350, CEP43, CEP83, CEP89, CFAP54, CFAP69, CFI, CGNL1, CHCHD3, CHD2, CHD3, CHD6, CHD7, CHEK2, CHFR, CHKA, CHLSN, CHMP1A, CHMP2B, CHMP4B, CHMP6, CHP1, CHRNB1, CHST11, CIITA, CIRBP, CIT, CIZ1, CKAP5, CKS2, CLASP1, CLASRP, CLEC16A, CLIC4, CLIP1, CLIP2, CLIP4, CLK1, CLN8, CLPTM1L, CLPX, CLTC, CLYBL, CMIP, CMTM4, CNBP, CNGA1, CNIH1, CNIH3, CNN2, CNNM4, CNOT1, CNOT2, CNOT6, CNOT7, CNOT9, CNTNAP2, COG3, COG5, COL12A1, COL22A1, COL24A1, COL5A1, COL6A2, COPA, COPS2, COQ10B, COQ5, COQ8A, CORO1B, CORO1C, CORO2B, CORO7, COX10, COX16, CPE, CPEB2, CPEB3, CPM, CPNE1, CPNE2, CPNE8, CPSF3, CPSF6, CRACR2A, CRADD, CRAMP1, CREB1, CREB3L1, CREBBP, CREBL2, CRIM1, CRK, CRKL, CRLF3, CRTC1, CRTC3, CRYBG1, CSAD, CSDE1, CSE1L, CSMD2, CSNK1D, CSNK1G2, CSTF3, CTBP2, CTBS, CTCF, CTDNEP1, CTDSP1, CTDSP2, CTNNA1, CTNNB1, CTNNBL1, CTNND1, CTSC, CTSZ, CTTN, CUL1, CUL3, CUL4A, CUX1, CWC25, CYB5B, CYBC1, CYFIP1, CYFIP2, CYLD, CYP7B1, CYSTM1, CYTH1, DAB1, DACH1, DACH2, DAGLB, DAXX, DBI, DBT, DCAF1, DCAF13, DCAF7, DCAF8, DCAKD, DCBLD2, DCDC2, DCTN2, DCUN1D1, DDA1, DDAH1, DDR1, DDT, DDTL, DDX10, DDX11, DDX39B, DDX46, DDX50, DDX52, DDX55, DDX59, DDX6, DEDD, DENND1A, DENND2C, DENND4A, DENND4B, DENND5B, DEPDC1B, DERA, DEXI, DGCR2, DGCR8, DHCR24, DHRS7B, DHX16, DHX34, DHX35, DHX37, DHX38, DIAPH3, DIP2A, DIP2B, DIP2C, DLC1, DLG1, DNAAF11, DNAAF9, DNAH1, DNAH10, DNAH14, DNAJC11, DNAJC13, DNAJC2, DNAJC3, DNAJC6, DNAJC7, DNAJC8, DNM1L, DNM3, DNTTIP2, DOCK1, DOCK4, DOK6, DPH1, DPH5, DPM1, DPM2, DPP3, DPP8, DRC11, DRC9, DSCAM, DSE, DST, DTL, DTX2, DUS1L, DUS2, DUSP22, DVL1, DYNC1LI1, DYNC1LI2, DYNC2H1, DYNC2I1, DYRK1A, DYRK2, DZIP1L, E2F3, E2F5, EARS2, EBF4, ECE1, ECPAS, EDC3, EDEM2, EDF1, EEA1, EED, EEF1AKMT3, EEF1B2, EEF2, EEIG1, EEPD1, EFCAB3, EFHD1, EFHD2, EFNA4, EFTUD2, EGFR, EGLN2, EHBP1, EHD1, EHF, EHMT1, EIF2AK2, EIF2AK3, EIF2B1, EIF3A, EIF3C, EIF3D, EIF3G, EIF3H, EIF3J, EIF3K, EIF3L, EIF4H, EIF5A, ELAVL1, ELF1, ELF2, ELF4, ELFN2, ELL, ELOVL5, ELP1, ELP2, ELP6, EMC1, EMG1, EMILIN2, EML1, EML4, EML5, EMP2, EMSY, ENAH, ENO1, ENOSF1, ENPEP, ENSA, ENTPD4, EOGT, EP300, EP400, EPAS1, EPB41L1, EPB41L4B, EPG5, EPHA2, EPHB2, EPN2, EPS15L1, EPS8, ERBB2, ERC1, ERGIC2, ERLEC1, ERN1, ESR1, ESRRA, ETFA, ETHE1, ETV6, EVPL, EWSR1, EXD3, EXOC2, EXOC4, EXOC6B, EXOSC1, EXOSC10, EXOSC3, EXT1, EXT2, EXTL3, EYA3, EZH1, EZH2, FAABTP, FADD, FAF1, FAF2, FAM107B, FAM117A, FAM133B, FAM168A, FAM171A2, FAM193A, FAM222A, FAM222B, FAM228B, FAM24B, FAM53A, FAM76B, FAM91A1, FANCA, FANCC, FANCD2, FANCI, FANCM, FAR1, FARP2, FARS2, FARSA, FASN, FAT2, FAXC, FBN2, FBRS, FBRSL1, FBXL12, FBXL20, FBXL7, FBXO22, FBXO34, FBXO42, FBXW11, FBXW4, FBXW7, FCHO1, FCHSD2, FDFT1, FGF19, FGFR2, FGFR3, FH, FHIP1B, FHOD3, FKBP1A, FKBP2, FKBP9, FKTN, FLNA, FLNB, FLOT2, FLVCR1, FLVCR2, FMN1, FMN2, FMNL1, FMNL2, FN3KRP, FNBP1L, FNDC3B, FNIP1, FOCAD, FOXJ3, FOXO3, FOXP1, FOXP2, FPGT, FRA10AC1, FRAS1, FREM1, FRK, FRMD5, FRMD8, FRS2, FRY, FRYL, FSD1, FTO, FUBP1, FUCA1, FUS, FUT8, FUZ, FYCO1, G2E3, G3BP2, GAB3, GABBR1, GALNT13, GALNT18, GALNT7, GALNT8, GAPDH, GAPVD1, GAREM1, GAREM2, GAS2L3, GAS6, GATA6, GATAD2B, GATD3, GBE1, GBF1, GBP2, GCLM, GCN1, GDPD5, GIGYF2, GINS1, GLCE, GLE1, GLG1, GLI3, GLIPR1, GLYR1, GMCL1, GMDS, GMEB1, GMEB2, GMFG, GMIP, GMPS, GNA11, GNA12, GNAI1, GNAI2, GNAQ, GNPTAB, GNS, GOLGA3, GOLGA4, GOLGB1, GOLM2, GOLPH3, GOPC, GORASP2, GOSR1, GOSR2, GPALPP1, GPATCH1, GPATCH8, GPBP1L1, GPC4, GPC6, GPHN, GPN1, GPR173, GPR180, GPR39, GPRIN3, GPSM2, GRAMD1B, GRAMD2A, GRAMD4, GRB14, GRB2, GREB1L, GRIP1, GRIPAP1, GRK2, GRK3, GRK4, GRK5, GRWD1, GSK3A, GSK3B, GSR, GSTP1, GTF2A1, GTF2B, GTF2I, GTF3C2, GVQW3, GYPC, HACD2, HAGH, HAT1, HDAC1, HDAC2, HDAC4, HDAC5, HDAC7, HDAC8, HDGF, HDIP1, HEATR5A, HECTD1, HEG1, HELLS, HELZ, HEPH, HERC1, HGSNAT, HIBADH, HIBCH, HIF1A, HINT3, HIP1, HIRA, HIVEP3, HJURP, HK3, HLTF, HM13, HMBOX1, HMCES, HMGA2, HMGCR, HMGXB3, HNF4A, HNRNPC, HNRNPD, HNRNPF, HNRNPR, HNRNPUL2, HOOK2, HOOK3, HOXA3, HP1BP3, HPN, HSBP1, HSD17B4, HSDL2, HSF1, HSP90AB1, HSPG2, HUWE1, HYDIN, IAH1, ICAM1, ICAM5, IFT80, IFT88, IGF2BP2, IGF2R, IGH, IGHMBP2, IKBKB, IKBKG, IKZF1, IKZF3, IL17RB, IL4R, IL6ST, IMMP2L, IMMT, INAFM1, INPP4A, INPP4B, INPP5A, INPP5B, INPP5F, INTS1, INTS13, INTS3, INVS, IP6K1, IPO11, IPO7, IPO8, IQCE, IQGAP1, IRAK2, IRF3, IRS2, IST1, ITCH, ITGA6, ITGAV, ITGB4, ITGB6, ITGB8, ITPK1, ITPR1, ITPR3, ITSN2, IVD, JAG2, JAGN1, JAK2, JAKMIP3, JARID2, JCHAIN, JMJD1C, JMY, JPH1, JTB, JUP, KANSL1, KANSL2, KAT5, KAT6B, KCNC2, KCNMB4, KCNN4, KCNS3, KCTD21, KDM2B, KDM4B, KDM4C, KDM4D, KDM5A, KIAA0319L, KIAA0825, KIAA1217, KIAA1671, KIAA1958, KICS2, KIF13B, KIF18B, KIF1B, KIF1C, KIF20B, KIF21A, KIF22, KIF23, KIF26B, KIF3B, KIF5A, KIF5C, KIFC3, KIRREL1, KLC1, KLF3, KLF5, KLHDC10, KLHDC2, KLHL18, KLHL2, KLHL20, KLHL7, KLK5, KMT2A, KMT2B, KMT2C, KMT2E, KMT5B, KNTC1, KPNA1, KPNA6, KPNB1, KRABD5, KRAS, KRIT1, KRT14, KRT19, KRT73, KRT8, KYNU, LACTB, LAMA3, LAMA5, LAMB2, LAMB3, LAMC1, LAMC2, LARGE1, LARP4B, LARS2, LASP1, LATS2, LCLAT1, LCORL, LDLR, LDLRAD3, LEMD3, LENG8, LGALS3BP, LGR4, LHFPL4, LIMA1, LIMD1, LIMK2, LIN52, LIN54, LIN9, LITAF, LIX1L, LLGL1, LLPH, LMAN2, LMF1, LNPEP, LOXL2, LPAR1, LPCAT1, LPIN2, LPP, LRBA, LRCH1, LRIG1, LRIG3, LRMDA, LRP11, LRP5, LRP6, LRR1, LRRC37A2, LRRC40, LRRC41, LRRC51, LRRC8C, LRRFIP1, LSM12, LSM14A, LTA4H, LTBP2, LTN1, LUC7L, LUZP1, LYN, LYST, MAD1L1, MADD, MAEA, MAGI1, MALRD1, MAML2, MAML3, MAMLD1, MAN2A1, MAN2C1, MAP2K1, MAP2K2, MAP2K3, MAP2K4, MAP2K7, MAP3K1, MAP3K10, MAP3K13, MAP3K20, MAP3K3, MAP3K4, MAP4, MAP4K4, MAP7, MAP7D1, MAP7D3, MAPK1, MAPK15, MAPK6, MAPK8IP3, MAPKAPK2, MAPRE1, MARK1, MARK2, MARK3, MAT2B, MAVS, MB21D2, MBD5, MBNL1, MBOAT2, MCM8, MCOLN1, MDM2, ME1, MEAF6, MECOM, MECP2, MED1, MED13, MED13L, MED20, MED24, MED27, MED29, MEF2D, MEGF6, MEGF8, MELK, MET, METAP1D, METTL16, METTL17, MFSD1, MFSD2A, MGA, MGAT3, MGST1, MIB1, MICAL1, MICAL2, MICALL1, MICALL2, MID1, MID2, MIER3, MIGA1, MINDY3, MINK1, MIOS, MKNK2, MKRN2, MLLT1, MLLT10, MLLT3, MMP16, MNAT1, MND1, MOB1A, MON2, MPDZ, MPHOSPH9, MPRIP, MPZL1, MRC2, MROH1, MRPL21, MRPL22, MRPL3, MRPL33, MRPL45, MRPL48, MRPS10, MRPS14, MRRF, MRTFA, MSH2, MSH5, MSI2, MSRB3, MST1, MTA1, MTAP, MTBP, MTDH, MTF2, MTFMT, MTHFD1L, MTIF2, MTMR1, MTMR3, MTMR9, MTREX, MTRF1, MTSS1, MX1, MXRA8, MYCBP, MYCN, MYEOV, MYH9, MYNN, MYO15B, MYO1D, MYO1E, MYO5A, MYO5C, MYO6, MYO9A, MYO9B, MZT1, NAA10, NAA25, NAALADL2, NADSYN1, NALF1, NANS, NAP1L1, NARS2, NAV1, NAV3, NBAS, NBEAL1, NBEAL2, NCAM1, NCAN, NCAPG2, NCBP3, NCEH1, NCLN, NCOA1, NCOA2, NCOA3, NCOA5, NCOA6, NCOA7, NCS1, NDE1, NDEL1, NDOR1, NDST2, NDST3, NDUFAF2, NDUFAF6, NDUFC1, NDUFS4, NEBL, NECAP2, NEDD4, NEGR1, NEK1, NEK6, NEK7, NEMF, NEMP1, NEMP2, NETO2, NEU3, NEURL1, NEURL1B, NEXN, NF1, NFASC, NFAT5, NFE2L1, NFE2L2, NFIA, NFIC, NFIX, NFKBIL1, NFS1, NFX1, NFXL1, NGEF, NGFR, NGRN, NHSL1, NIN, NIPA1, NIPBL, NKD1, NLK, NLRP1, NME2, NME6, NMT2, NOL9, NOP53, NOS1AP, NOTCH2, NOTCH2NLA, NPAT, NPEPPS, NPIPB12, NPLOC4, NPM1, NPRL3, NR1H2, NR2C1, NR2C2, NR6A1, NRCAM, NRDE2, NRP1, NSD1, NSD2, NSMF, NSRP1, NSUN4, NT5C3A, NT5DC1, NTAQ1, NTM, NUBP2, NUCKS1, NUDT2, NUDT3, NUF2, NUMA1, NUMB, NUP107, NUP205, NUP210, NUP214, NUP50, NUP93, NUP98, NUSAP1, NUTF2, NVL, OAZ1, ODC1, ODF2, OLA1, OMA1, OPA3, OS9, OSBPL10, OSBPL1A, OSBPL2, OSBPL5, OSBPL7, OSBPL8, OTUD7A, OXNAD1, OXR1, OXSR1, P2RX5, P2RX6, P4HA1, PABPN1, PACS1, PACSIN1, PACSIN2, PAFAH1B1, PAFAH1B2, PAGR1, PAIP2, PAK1, PAK4, PALLD, PAM16, PAN3, PAPLN, PAPOLA, PARD3, PARN, PARP12, PARP4, PAX3, PAX6, PAX7, PBX3, PBX4, PCBP2, PCGF2, PCGF3, PCMT1, PCNT, PCNX1, PCNX2, PCYT1A, PDAP1, PDCD1LG2, PDCD6, PDE4A, PDE4D, PDE8A, PDHX, PDS5A, PDS5B, PDSS1, PDSS2, PDZD8, PEAK1, PEDS1, PELP1, PEMT, PEX11G, PEX14, PGAP3, PGCKA1, PGM5, PHACTR4, PHAF1, PHF20, PHF20L1, PHF21A, PHF3, PHF8, PHKB, PHLDB1, PHLPP1, PHLPP2, PHPT1, PHRF1, PHTF2, PICALM, PIEZO1, PIGB, PIGG, PIGL, PIK3C2A, PIK3CA, PIK3CB, PIK3R3, PIP4K2A, PIP4K2B, PIP5K1A, PIP5K1C, PITPNA, PITPNM2, PJA2, PKIG, PKLR, PKN1, PKN3, PLA2R1, PLBD1, PLCB4, PLCG1, PLCL2, PLCXD2, PLD3, PLEC, PLEKHF1, PLEKHG2, PLEKHS1, PLGRKT, PLOD2, PLXNA1, PLXNB2, PLXND1, PML, PMP22, PNPLA3, PNPLA7, POFUT1, POFUT2, POFUT3, POGZ, POLA2, POLB, POLE4, POLR2J2, POLR3E, POLR3H, POLRMT, POM121C, POMK, POP1, POU2F1, PPA1, PPARD, PPFIA1, PPFIBP1, PPFIBP2, PPHLN1, PPIA, PPIG, PPIL4, PPM1G, PPM1K, PPOX, PPP1CB, PPP1CC, PPP1R10, PPP1R11, PPP1R12B, PPP1R13L, PPP1R8, PPP2CB, PPP2R1A, PPP2R1B, PPP2R2A, PPP2R3A, PPP2R5E, PPP3CA, PPP3CC, PPP3R1, PPP5C, PPP6R1, PPP6R3, PPTC7, PPWD1, PRDM15, PRDX3, PRELID2, PREP, PREX1, PREX2, PRG4, PRH1, PRIM2, PRKACB, PRKAR1B, PRKAR2A, PRKCE, PRKCH, PRKCI, PRKCZ, PRKD1, PRKD2, PRKRIP1, PRMT1, PRMT2, PRMT2IP, PRMT3, PROCA1, PRPF18, PRPF39, PRPF6, PRPSAP2, PRR14, PRRG2, PSAT1, PSD3, PSKH1, PSMA1, PSMA3, PSMB10, PSMB2, PSMD7, PSMG1, PSMG2, PTAR1, PTBP2, PTCD1, PTCH1, PTEN, PTGES3, PTGFRN, PTGR3, PTK2, PTP4A2, PTPA, PTPN1, PTPN11, PTPN12, PTPN2, PTPN21, PTPN23, PTPRA, PTPRCAP, PTPRF, PTPRH, PTPRJ, PTPRK, PTPRM, PTPRN2, PTPRR, PUM1, PUM2, PXDN, PXK, PXN, PYGB, PYGO1, PYROXD2, QKI, QPCTL, QSER1, QSOX2, QTGAL, QTMAN, R3HCC1L, R3HDM2, R3HDM4, RAB11B, RAB1A, RAB30, RAB31, RAB3IP, RAB40C, RAB4B, RAB7A, RAB8A, RAB8B, RABEP1, RABGAP1L, RABGEF1, RABL6, RAC1, RAD51B, RAD9A, RAI1, RALA, RALGAPA2, RALGAPB, RALGPS2, RALY, RAMP1, RANBP17, RAP1B, RAP1GDS1, RAPGEF1, RAPGEF2, RAPGEF3, RAPGEF5, RAPGEF6, RARA, RARB, RARG, RARS2, RASA2, RASAL1, RASGRP3, RASSF3, RASSF8, RBL1, RBM12B, RBM14, RBM25, RBM3, RBM4, RBM47, RBM6, RC3H2, RCAN1, RCC1, RCL1, RCOR1, RECQL, RELA, RERE, REV1, RFC1, RFC2, RFT1, RFTN1, RFWD3, RFX3, RFX7, RGS3, RGS5, RHOA, RHOF, RHOG, RHPN2, RIC1, RICTOR, RIMBP2, RIMKLB, RIMS2, RIPK1, RIPK2, RIPOR1, RIT1, RLF, RMC1, RMDN3, RMND1, RNASEH2A, RNF10, RNF103, RNF111, RNF115, RNF121, RNF125, RNF130, RNF135, RNF139, RNF168, RNF169, RNF170, RNF180, RNF182, RNF213, RNF34, RNF4, RNF41, ROCK2, ROR1, RORA, RPA2, RPAP2, RPL13, RPL13A, RPL30, RPL36AL, RPL7L1, RPLP2, RPN2, RPRD1A, RPRD2, RPS11, RPS15, RPS19, RPS24, RPS25, RPS29, RPS3, RPS6KA5, RPS6KB1, RPS6KC1, RPTOR, RRAGA, RREB1, RSBN1L, RSF1, RSPRY1, RSRC1, RTN3, RTN4, RUBCN, RUNX1, RUSC2, RWDD1, RYBP, S100A10, SACS, SAE1, SAMD12, SAMD4B, SAMHD1, SAMM50, SARNP, SASH1, SASS6, SAXO6, SBF2, SCAF11, SCAF4, SCAF8, SCAI, SCAMP2, SCAPER, SCMH1, SCML2, SCYL1, SDC4, SDHA, SDHB, SEC14L2, SEC31A, SEMA3A, SEMA4D, SEMA5B, SEMA6B, SENP2, SENP3, SENP6, SENP7, SERINC3, SERPINE2, SETD2, SETD3, SETDB1, SETMAR, SETX, SF1, SFI1, SFPQ, SFSWAP, SGPL1, SH2B1, SH2B3, SH3KBP1, SH3PXD2A, SHANK2, SHPK, SIK2, SIK3, SIL1, SIN3A, SINHCAF, SIPA1L3, SIRT1, SIRT3, SKA1, SLAIN2, SLC12A2, SLC16A3, SLC16A7, SLC16A9, SLC1A2, SLC20A1, SLC20A2, SLC22A23, SLC23A2, SLC25A26, SLC25A3, SLC25A36, SLC25A42, SLC25A51, SLC26A6, SLC27A5, SLC2A8, SLC30A7, SLC30A9, SLC33A2, SLC35A3, SLC35D2, SLC35D4, SLC35E3, SLC35E4, SLC35F4, SLC37A1, SLC38A1, SLC38A12, SLC38A2, SLC3A2, SLC44A2, SLC49A3, SLC4A4, SLC4A7, SLC6A9, SLC71A2, SLC7A1, SLC7A5, SLC7A6, SLC9A8, SLC9B2, SLCO2B1, SLCO4A1, SLFN11, SLMAP, SLX4IP, SMAP1, SMARCA4, SMARCA5, SMARCB1, SMARCC1, SMCHD1, SMCO4, SMDT1, SMG5, SMG6, SMG9, SMIM12, SMURF1, SMURF2, SMYD2, SNAP25, SNAPC3, SNED1, SNRNP35, SNRNP70, SNRPA1, SNRPD1, SNRPD2, SNRPD3, SNX10, SNX14, SNX19, SNX29, SNX8, SOCS4, SOCS5, SOCS6, SORBS2, SORD, SORL1, SOS1, SOX5, SPA17, SPACA6, SPAG5, SPAG7, SPAG9, SPARC, SPART, SPATA33, SPATS2, SPCS2, SPDYA, SPECC1, SPECC1L, SPEN, SPIDR, SPINT1, SPINT2, SPOP, SPRED1, SPRED2, SPRING1, SPRTN, SPRY4, SPSB2, SPTAN1, SPTBN1, SPTBN2, SPTLC2, SQSTM1, SRC, SRD5A1, SREBF1, SREBF2, SREK1, SRGAP1, SRGAP2, SRM, SRP54, SRP72, SRPK1, SRPK2, SRSF5, SRSF7, SS18, SS18L1, SSBP3, SSH2, SSR2, SSX2IP, ST14, ST3GAL2, ST3GAL3, ST3GAL4, ST7, STAG1, STARD10, STARD3, STAT1, STAT3, STEAP1, STIM1, STK11, STK17B, STK24, STK25, STK3, STMN3, STN1, STRADB, STRN, STRN3, STX17, STX8, STXBP4, SUCO, SUFU, SUGP2, SULF2, SUMF1, SUMO2, SUN1, SUPT20H, SUPT3H, SUPT6H, SUPV3L1, SUSD6, SVIL, SVIP, SWAP70, SYMPK, SYNE1, SYNJ2, SYNRG, SYT14, SYT7, SYTL3, TADA2A, TAF15, TAF1C, TAF2, TAF3, TAF4, TAF5L, TAF6L, TAF8, TANC1, TANC2, TAOK1, TARBP1, TATDN1, TATDN2, TAX1BP1, TBC1D1, TBC1D13, TBC1D17, TBC1D2, TBC1D22A, TBC1D30, TBC1D31, TBC1D8, TBCA, TBL1X, TBL1XR1, TBX18, TBX4, TC2N, TCF12, TCF3, TCF7L1, TCP11L1, TEAD1, TEAD4, TEDC2, TENM2, TENM4, TENT2, TENT4A, TERT, TES, TESK2, TET3, TEX2, TEX29, TFB1M, TFDP1, TFEB, TGFA, TGFB1, TGFBR2, TGIF2, THADA, THAP12, THAP3, THBD, THEM6, THOC2, THRA, THRAP3, THSD4, THSD8, TIAL1, TIAM1, TIAM2, TICAM1, TICRR, TIMELESS, TIMM17A, TIMM23, TKT, TKTL1, TLK2, TM2D2, TM9SF3, TM9SF4, TMA16, TMBIM4, TMC6, TMED10, TMED8, TMED9, TMEM117, TMEM123, TMEM126A, TMEM127, TMEM131L, TMEM134, TMEM135, TMEM14A, TMEM156, TMEM170A, TMEM179B, TMEM181, TMEM182, TMEM184B, TMEM223, TMEM230, TMEM245, TMEM248, TMEM25, TMEM255B, TMEM259, TMEM38B, TMEM41A, TMEM60, TMEM68, TMEM87B, TMEM94, TMEM9B, TMLHE, TMPRSS2, TMX2, TNFAIP8, TNFSF10, TNIK, TNIP1, TNK2, TNPO2, TNRC18, TNRC6B, TNRC6C, TNS3, TOB2, TOM1L2, TONSL, TOP1, TOP3B, TOPBP1, TOPORS, TP53, TP53BP1, TP73, TPD52, TPD52L1, TPK1, TPM3, TPM4, TPST1, TPX2, TRABD, TRAF2, TRAF3, TRAF4, TRAK1, TRANK1, TRAP1, TRAPPC8, TRAPPC9, TRHDE, TRIM14, TRIM29, TRIM44, TRIM52, TRIO, TRIOBP, TRIP12, TRIT1, TRMT10C, TRMT11, TRPC4AP, TRPM2, TSEN15, TSFM, TSPAN1, TSPAN14, TSPAN15, TSPAN2, TSPAN3, TSPAN4, TSPAN5, TSPO, TTC12, TTC21A, TTC27, TTC3, TTC39C, TTC6, TTC7A, TTI1, TTK, TTLL3, TTLL7, TUBA1C, TUBD1, TUBGCP3, TUFT1, TULP3, TULP4, TUT4, TWNK, TXLNG, TXNL4A, TXNRD1, TYRO3, TYW1, TYW3, U2AF2, U2SURP, UBA1, UBA2, UBA3, UBAC2, UBAP1, UBASH3B, UBE2D2, UBE2D3, UBE2E1, UBE2G1, UBE2L3, UBE2M, UBE2R2, UBE2S, UBE3A, UBE3C, UBE4B, UBFD1, UBN1, UBQLN4, UBR1, UBR3, UBR4, UBR5, UBTD2, UBXN4, UBXN7, UCK1, UCK2, UGGT2, UHRF2, ULBP1, ULK1, UNC13C, UNC45A, UNC80, UNK, UPF2, UPF3A, UQCC1, UQCC5, UQCRC1, USF3, USO1, USP10, USP12, USP16, USP3, USP32, USP34, USP36, USP39, USP4, USP42, USP43, USP48, USP49, USP54, USP6NL, USP7, UST, UTP18, UTRN, UVRAG, VAPA, VASP, VAV2, VCAN, VCF1, VCL, VCP, VEGFA, VMP1, VPS13D, VPS18, VPS35, VPS35L, VPS37A, VPS37B, VPS45, VPS53, VPS54, VRK2, VSTM2L, VTI1A, VTI1B, VWA2, VWC2, WAC, WARS2, WASF2, WASHC2A, WASHC5, WASL, WBP1L, WDFY3, WDHD1, WDPCP, WDR43, WDR45B, WDR55, WDR62, WDR70, WDR82, WDR90, WFDC2, WIPF2, WIPI1, WIPI2, WNK1, WNK2, WWC2, WWOX, XAB2, XPO6, XPR1, XRCC5, XRCC6, XRRA1, XXYLT1, XYLB, YAP1, YBX3, YDJC, YEATS2, YEATS4, YES1, YIPF1, YTHDF1, YTHDF2, YWHAB, YWHAE, ZBED8L, ZBTB17, ZBTB2, ZBTB20, ZBTB24, ZBTB40, ZBTB44, ZBTB5, ZBTB7A, ZC3H15, ZC3H3, ZC3HAV1L, ZCCHC10, ZCCHC14, ZCCHC7, ZCCHC8, ZCCHC9, ZDHHC16, ZDHHC17, ZDHHC20, ZDHHC21, ZDHHC5, ZDHHC7, ZFAND3, ZFP36L1, ZFP62, ZFP64, ZFR, ZFTA, ZFTRAF1, ZFYVE27, ZFYVE28, ZFYVE9, ZGPAT, ZHX1, ZKSCAN7, ZMYM2, ZMYM4, ZMYM6, ZMYND11, ZMYND8, ZNF106, ZNF121, ZNF136, ZNF140, ZNF148, ZNF217, ZNF227, ZNF253, ZNF256, ZNF263, ZNF266, ZNF292, ZNF3, ZNF331, ZNF362, ZNF404, ZNF407, ZNF438, ZNF443, ZNF445, ZNF454, ZNF461, ZNF486, ZNF516, ZNF519, ZNF526, ZNF532, ZNF57, ZNF580, ZNF581, ZNF592, ZNF605, ZNF609, ZNF628, ZNF644, ZNF654, ZNF670, ZNF680, ZNF7, ZNF706, ZNF71, ZNF738, ZNF766, ZNF787, ZNF79, ZNF827, ZNF83, ZNFX1, ZNG1A, ZNG1F, ZNRF1, ZNRF3, ZRANB2, ZSCAN22, ZSWIM4, ZWILCH

Column: can-21-0791_supplementary_table_15_suppst15.xlsx-Supp_Table_15-LeftGene
Caption: Click here for additional data file
Genes (253): ACLY, ACSS2, ACTN4, ACVR1B, ADAMTS20, ADGRG5, AHCYL1, AKT3, AMOTL1, ANP32E, AP1G1, APBA2, ARHGAP4, ARHGEF2, ARID4B, ARMC7, ASAP1, ASH1L, ATF1, ATF7, ATP1A1, ATP5F1B, ATXN2, BABAM2, BAZ2A, BBX, BCAP31, BCAS3, BCAS4, BEST3, BICDL1, BRD4, BUD23, C11orf24, CAMK1D, CAPS2, CBL, CCNE2, CCNT1, CCS, CCT2, CDCA5, CELF2, CEP170B, CEP290, CHD6, CHLSN, CIITA, CIT, CLASRP, CORO1B, CORO1C, CORO7, CRADD, CRAMP1, CRTC1, CTDNEP1, CTDSP2, DCAF7, DDA1, DDX6, DNAAF9, DPH1, DPP3, DZIP1L, EEF1AKMT3, EGLN2, EIF3H, EML4, EMSY, EPS15L1, ERBB2, ESR1, EZH2, FAF1, FAM24B, FAM76B, FBN2, FBXL12, FBXL20, FGFR2, FLOT2, FREM1, FRS2, FTO, FUZ, GAB3, GCN1, GOLPH3, GRK4, GRWD1, HDAC1, HJURP, HPN, IGHMBP2, IKBKB, IP6K1, IQGAP1, JCHAIN, KANSL1, KAT5, KIF1C, KMT2A, KRAS, LAMB2, LASP1, LDLRAD3, LEMD3, LITAF, LIX1L, LRRC37A2, MAEA, MAP2K2, MAP3K3, MAP7D1, MDM2, MED1, MED13, MED13L, MFSD2A, MMP16, MOB1A, MRC2, MRPL21, MST1, MTDH, MTSS1, MYNN, MYO15B, NADSYN1, NAP1L1, NDUFAF6, NEGR1, NF1, NIN, NME6, NPEPPS, NR1H2, NSD2, NSUN4, NUP210, OS9, PACS1, PAK4, PCNX1, PHAF1, PHF8, PIEZO1, PIGG, PLEC, PLEKHF1, PLEKHS1, PML, POGZ, POLE4, POMK, PPP1R12B, PPP1R13L, PPP5C, PPP6R3, PSMA1, PTPRCAP, PXK, R3HDM2, RAD51B, RAD9A, RAI1, RAPGEF5, RARA, RBM14, RBM4, RELA, REV1, RFX7, RLF, RNF10, RNF139, RNF169, ROCK2, RPRD2, RPS25, RPS6KB1, RUNX1, SAMD4B, SARNP, SIN3A, SLC16A7, SLC26A6, SLC35E4, SLC35F4, SMARCA4, SMG6, SMIM12, SNRNP35, SNRNP70, SOCS5, SOX5, SPAG9, SPTBN2, SQSTM1, SRGAP1, SS18, SSR2, STARD3, STAT3, STRN3, SYNE1, SYNRG, TANC2, TATDN1, TBC1D13, TBX18, TEX2, THADA, THAP12, THRA, TKTL1, TLK2, TMPRSS2, TNPO2, TOP3B, TRAF4, TRHDE, TRIOBP, TRIT1, TSFM, TTC12, TTC6, UCK1, UPF2, UQCC1, USP32, USP7, UVRAG, VPS53, WARS2, WBP1L, XPR1, XRCC6, XRRA1, YAP1, YIPF1, ZBTB2, ZDHHC17, ZHX1, ZMYM6, ZNF438, ZNF443, ZNF461, ZNF57, ZNF706, ZNG1F, ZWILCH

Column: can-21-0791_supplementary_table_15_suppst15.xlsx-Supp_Table_15-RightGene
Caption: Click here for additional data file
Genes (272): ABHD12B, ACADSB, ACLY, ADAMTS20, ADGRG5, AFDN, AFF1, AFF3, AGBL4, AHCY, ALK, ANAPC5, ARHGAP9, ARPP19, ASIC2, ATF6, ATP13A5, ATXN7, AVIL, BCAS3, BCL6, BEST2, C10orf88, C12orf56, C12orf60, C17orf75, C19orf44, C19orf47, C19orf81, C2orf69, C5orf24, CA3, CA4, CABP1, CALCOCO1, CAMKV, CARM1, CARNS1, CAVIN1, CCDC170, CCDC3, CCDC42, CCS, CD244, CD37, CD44, CDK12, CHMP4C, CHRDL2, CIC, CLIP3, CLTC, CNOT2, COL14A1, CPM, CTSW, CWC25, CWF19L2, CYP2A7, CYYR1, DDX42, DDX46, DEPTOR, DIAPH3, DLG2, DLGAP3, DNAI2, EBF1, ECH1, EEF1AKMT3, EIF3M, EIF4E2, EMSY, ENKD1, ERBB2, ERCC1, ERG, ERI3, ERN1, ETFRF1, ETV6, EVX1, EXT2, FAM174B, FAM24A, FBLN2, FCGBP, FLNA, FLNB, FMNL2, FMNL3, FOXR1, FRS2, FZD4, GAB2, GALNS, GAST, GGA1, GOLPH3L, GPC5, GRIN2D, GRK4, GRM5, GSDMA, GSDMB, GVQW3, HK2, HMX2, HNRNPC, HOOK3, ICAM2, IGHMBP2, IKZF3, IL22, IL23A, IL26, JRKL, JUP, KIF5A, KITLG, KMT5A, LASP1, LEMD3, LEUTX, LMNTD1, LMTK3, LRMDA, LRRC37A3, LYZ, MACROD1, MAML1, MAML2, MAP2K1, MAP3K3, MAP3K5, MBD6, MBOAT1, MECP2, MED27, MINK1, MIPOL1, MKX, MLLT3, MPDZ, MPP1, MPP7, MRC2, MSRB2, MTA3, MYCL, MYEOV, MYO15A, NAALADL2, NBR1, NCCRP1, NCOR1, NDUFAF6, NEBL, NFE2, NMRAL1, NR4A1, NTF4, NUP107, NUTM1, OARD1, OR5B12, OS9, PACS1, PALM3, PARP8, PCNX3, PDK2, PHF20, PKIA, PLA2G1B, PLPPR2, PLXDC1, POP5, POU5F1B, PPFIA3, PPIE, PPP1CC, PREPL, PRIM1, PRKAG1, PRKAR2A, PSTK, PTPA, PYM1, RAD51C, RAD9B, RARA, RASIP1, RASSF9, RBFOX1, RBM39, RFC5, RFLNA, RFX1, RFX2, RIPOR3, RIT1, RMDN1, RNASEH2C, RNF111, RNF139, RPP38, RPS15A, RPS6KB2, RUNX1T1, RUVBL2, SAXO6, SCNN1B, SEMA3A, SERTAD2, SEZ6, SIRT4, SKAP1, SLC16A5, SLC2A4, SLC3A2, SLC46A1, SLC6A6, SLCO2B1, SMG5, SMURF2, SNX17, SOS2, SOX5, SPOP, SSX1, SSX2, SUFU, TAC4, TAF2, TANC2, TBX10, TCF20, TESMIN, TFDP2, TLK2, TMBIM6, TMEM59, TOMM6, TP53I13, TRAT1, TRHR, TRIM9, TRMT1L, TSFM, TSPAN31, TSPEAR, UBR5, ULBP1, UNC5A, UQCC2, USP44, VASP, WIPF2, WNT7A, WRAP53, YEATS4, ZC3H7A, ZCCHC8, ZDHHC24, ZFP64, ZMYND8, ZNF483, ZNF541, ZNF570, ZNF687, ZNF821
